Gene lists read by software from the paper's tables and supplementary files (Rummagene). Names were converted to human gene symbols, whatever the organism studied; row order is not kept.

Genes (22): ASAH1 ATP6V0A1 ATP6V0C ATP6V0D1 ATP6V1B2 ATP6V1G1 CTSD CTSF CTSZ GAA GGH IGF2R LIPA NPC2 PPT1 PSAP SNX2 SNX5 SNX6 TPP1 VPS26A VPS29
Column: main.nxml--Gene_name
Caption: in control nor in JNCL samples and thus could not make a solid conclusion (**Table 3**)  Subset of proteins differentially expressed in control and JNCL LE/Lys samples related to NPC2 traffickingNPC2IGF2RRetromer complexVPS26AVPS29SNX2SNX5SNX6Mannose-6-phosphate containing proteinsASAH1PPT1TPP1CTSDGAALIPAPSAPCTSFCTSZGGHV-ATPase subunitsATP6V0A1ATP6V0CATP6V0D1ATP6V1B2ATP6V1G1

Genes (14): ACP2 CTSB CTSD CTSF CTSZ GAA GBA1 LAMP2 LIPA NPC1 PRCP PSAP TMEM192 TPP1
Column: mmc2.xlsx-Sup_Table_2-Unnamed_1
Caption: Supplementary Table S2

Genes (482): ABCC8 ABL2 ACOT11 ACTN1 ADAM22 ADAM23 ADCY1 ADCY9 ADGRA1 ADGRB1 ADGRL1 ADGRL2 ADGRL3 ADRA2A AGFG1 AHNAK2 AKAP5 ANKRD34A ANKS1B AP2A1 AP2B1 AP2M1 APBB1 APOA2 ARC ARHGAP32 ARHGEF2 ARHGEF9 ARL15 ASTN2 ATP1A1 ATP1A3 ATP1B1 ATP2B1 ATP2B2 ATP2B3 ATP6V0A1 ATP6V0C ATP6V0D1 ATP6V1B2 ATXN2 ATXN2L BAIAP2 BEGAIN BMPR2 BNIP3L BRSK1 BRSK2 BSG BSN BTBD17 BTBD8 C12orf57 C1QBP C1QTNF4 CA4 CABLES1 CACNA1A CACNA2D1 CACNA2D2 CACNA2D3 CACNB1 CACNB2 CACNB3 CACNG2 CACNG3 CACNG7 CACNG8 CADM2 CADM3 CAMK2A CAMK2G CAMK4 CAMKK2 CAMSAP3 CAPZA2 CAPZB CASKIN1 CBARP CCDC136 CCDC85A CCNY CD200 CD47 CD99L2 CDH10 CDH8 CDK14 CDK5R1 CDK5R2 CDKN2AIP CEND1 CHN2 CHP1 CHRM1 CHRM3 CIT CLEC16A CMIP CNNM1 CNTN4 CNTN5 CNTNAP2 CNTNAP5 CPLX1 CRACDL CSMD1 CSNK1D CSNK1E CSNK1G2 CSPG5 CTNND1 CTTNBP2 CXADR DAPK3 DAZAP1 DCLK1 DCX DDX1 DDX5 DGKI DIP2A DIRAS1 DLG1 DLG2 DLG3 DLG4 DLGAP2 DLGAP3 DLGAP4 DMXL2 DNM1 DNM1L DOC2A DOCK3 DYRK1A EFNB2 EFR3B EIF4E ELAVL2 ELFN1 ELFN2 EPB41L4B EPHA4 EPHB6 ERC1 EVL FAM110B FAM131B FAM171A2 FARS2 FBXO41 FGD1 FOXRED1 FRMPD3 FXYD6 GABBR1 GABBR2 GABRA1 GABRA4 GABRB2 GABRD GDPD5 GFOD1 GFRA2 GGT7 GLCCI1 GNAI1 GNB5 GNG3 GNG4 GNG7 GPC1 GPHN GPM6A GPM6B GPR158 GPRIN1 GPRIN3 GRIA1 GRIA2 GRIA3 GRIA4 GRIK2 GRIN1 GRIN2A GRIN2B GRIP1 GRM2 GRM3 GRM5 HCN1 HECW2 HK1 HOMER1 HOMER2 HSBP1 HTR2A HYCC2 IGLON5 IGSF9B INPP5A INPP5J IQSEC2 IQSEC3 IRF2BPL ITGB6 ITPKA ITSN2 KALRN KCNA2 KCNA3 KCNC1 KCNC3 KCND2 KCND3 KCNH1 KCNJ3 KCNMA1 KCNQ2 KCNQ5 KCTD8 KIAA1217 KIAA1549 KIAA1549L KIF21A KIF21B KRT8 L1CAM LGI1 LGI2 LINGO1 LINGO2 LMTK2 LRP1B LRRC57 LRRC7 LRRC73 LRRC75A LRRC8B LRRTM1 LRRTM3 LRRTM4 LSM12 MAGI1 MAP2 MAP3K12 MAP4 MAP6 MAP7D2 MARK1 MARK3 MAST1 MCRIP1 MCTP1 MFSD6 MGST3 MLIP MORN4 MRPS27 MRPS34 MTSS2 MYO1B MYRIP NDUFA10 NDUFAF3 NDUFAF4 NDUFB7 NDUFS6 NECTIN1 NEGR1 NHSL3 NPTN NPTX1 NPTX2 NRIP3 NRN1 NRXN1 NRXN3 NSF NSMF NTNG1 NTNG2 NUAK1 NUFIP2 NUP50 NWD2 NYAP1 NYAP2 OGT OPA1 OPCML OSBPL10 PAK5 PARS2 PCDH1 PCDH10 PCDH19 PCDH7 PCDH9 PCDHAC2 PCLO PCP4 PCSK1 PDE4A PDF PHACTR1 PI4KA PIP5K1C PLCB1 PLPPR4 PLXNA2 PNOC POLDIP3 PPEF1 PPFIA2 PPFIA3 PPFIA4 PPP1R12A PPP1R16B PPP1R9A PPP1R9B PPP3CC PRKAR2A PRMT8 PRRC2A PRRC2B PRRC2C PRRT1 PRRT2 PRRT3 PTGFRN PTN PTPRR PTPRS PTPRT R3HDM2 RAB11FIP5 RAB14 RAB15 RAB1A RAB3A RAB3B RAB3C RAB40C RAB4A RAB6B RAP1GAP2 RASAL2 RASGRF1 RASGRP1 RASGRP2 RDH13 REEP2 RFTN1 RGS7 RGS7BP RHOB RIMBP2 RIMS3 RMND1 RNMT ROBO2 ROGDI RPH3A RTN1 RTN4R SAMD14 SBF1 SCAMP1 SCN1A SCN1B SCO2 SEPTIN11 SEPTIN3 SEPTIN5 SEPTIN6 SEPTIN7 SEPTIN8 SFXN1 SGIP1 SH2D3C SH3KBP1 SH3PXD2A SHANK1 SHANK2 SHANK3 SHB SHISA4 SHISA7 SLC12A5 SLC13A5 SLC16A7 SLC17A6 SLC17A7 SLC1A2 SLC22A23 SLC24A2 SLC25A12 SLC25A22 SLC25A6 SLC2A3 SLC30A3 SLC32A1 SLC39A10 SLC39A6 SLC6A1 SLC6A17 SLC6A7 SLC7A8 SLC8A1 SLC8A2 SLC9A1 SLIT2 SLITRK5 SMAP2 SMIM13 SMPD3 SNAP25 SNPH SORBS1 SPAG1 SPECC1 SPEG SRCIN1 SRGAP3 STX1A STX1B STXBP1 STXBP5L SV2A SV2B SVOP SYN2 SYN3 SYNDIG1 SYNGAP1 SYNGR1 SYNGR3 SYP SYT1 SYT11 SYT12 SYT2 SYT3 SYTL2 TAGLN3 TANC2 TAOK1 TBC1D12 TBR1 TENM3 TENM4 TESC TFRC THY1 TMEFF1 TMEM163 TMEM169 TMEM178B TMEM63B TPBG TRHDE TRIM32 TRIO TSLIG3A TTBK1 TTBK2 TTC7B TTC9B UBAP2 UBAP2L UBASH3B UNC13A UNC5A VAMP1 VWA7 WDR7 XKR4 XKR6 ZDHHC5 ZNF365
Column: mmc6.xlsx-Downregulated-Gene_Name
Caption: Supplementary Table S6

Genes (970): A2M AAMP AARS1 ABCB6 ABCC4 ABHD14B ABI3 ACAA2 ACADS ACBD7 ACOX1 ACOX2 ACP1 ACP2 ACSF2 ACSS1 ACSS3 ADAM10 ADCYAP1R1 ADD3 ADH5 ADSS2 AFG2A AGPAT5 AGT AHNAK AHSA1 AIDA AIMP1 AIMP2 AIP AK1 AK2 AK3 AK4 AKR1A1 AKR1C3 AKR7A2 ALDH16A1 ALDH3A2 ALDH6A1 ALDH9A1 ALOX5AP AMPD3 ANK2 ANKFY1 ANKMY2 ANKRD13A ANKRD29 ANO6 ANP32A ANXA1 ANXA11 ANXA2 ANXA4 ANXA5 ANXA7 AP1G1 AP1M1 AP1S2 AP3B1 AP3M1 AP5B1 AP5Z1 APBB1IP APOD APPL2 APRT AQP4 ARAP1 ARCN1 ARHGAP1 ARHGAP12 ARHGDIB ARHGEF10 ARHGEF26 ARHGEF40 ARHGEF6 ARL1 ARL2 ARL3 ARL8A ASAH1 ASMTL ASPH ASS1 ATE1 ATG3 ATG4B ATIC ATL3 ATP13A2 ATP6V1G1 B2M BAG3 BAIAP3 BANF1 BBOX1 BBS5 BCAM BCKDHA BCKDHB BGN BLOC1S2 BLVRB BORCS7 BPGM BRAP BROX BST2 BTN3A3 BZW1 BZW2 C1QA C1QB C1QC C1orf198 C2orf69 C3 C7 CA2 CA8 CAD CALR CALU CANX CAPG CAPN2 CAPS CARNS1 CASP1 CASP3 CASP6 CASP7 CAT CAVIN1 CAVIN2 CBR1 CCDC22 CCDC93 CCS CD14 CD163 CD38 CD44 CD9 CD99 CDC42EP4 CDH20 CDK4 CDK5RAP3 CDKN2C CELSR2 CERS1 CERS2 CFD CFI CFL2 CHDH CHMP1B CHMP6 CIB1 CLCN7 CLIC1 CLIC4 CLU CMBL CMPK2 CNDP2 CNN3 CNPY2 CNPY3 COASY COL4A2 COL6A1 COL6A2 COL6A3 COLGALT1 COMMD2 COMMD3 COMMD4 COMMD5 COMMD6 COMMD8 COMMD9 COMT COPA COPB1 COPB2 COPE COPG2 COPS7B CORO1B CPNE3 CPNE6 CPT2 CRABP1 CRADD CRB2 CRBN CRYAB CRYL1 CRYM CSE1L CSK CSRP1 CST3 CSTB CTNNA1 CTPS2 CTSB CTSD CTSF CTSZ CUL2 CYB5R3 CYBB CYBC1 CYBRD1 CYP27A1 CYP4F11 CYP7B1 CZIB DAAM2 DAO DARS1 DBI DCAKD DCK DCPS DDAH1 DDAH2 DDI2 DDR1 DDRGK1 DDX39B DENND10 DENND4C DFFA DGLUCY DHODH DHRS13 DHRS7 DNAAF10 DNAAF5 DNAJC2 DOCK2 DPH6 DPY19L3 DPYSL3 DSTN DTNA DTYMK DYNC1I2 DYNLT1 ECHDC1 ECPAS EEF1D EEF1E1 EEF2 EFEMP1 EFL1 EGFR EHHADH EIF1AX EIF2A EIF2AK4 EIF2B1 EIF3D EIF3E EIF3F EIF3G EIF3H EIF3I EIF3L EIF4A1 EIF4A3 EIF5 EIF5B ELOC ELP6 EMILIN1 EML3 ENOPH1 ENTPD1 ENTPD2 EPB41 EPB41L2 EPB41L3 EPB42 EPHX1 EPHX2 EPM2AIP1 EPRS1 EPS15 ERAP1 ERBIN ERLIN1 ERLIN2 ERMN ERP44 ESD ETHE1 F13A1 FABP5 FAF1 FAM107A FAM114A1 FAM114A2 FARP1 FBLN1 FBXO2 FBXO6 FCER1G FCGBP FCGR1A FCGRT FCHSD2 FCSK FDX2 FERMT3 FEZ2 FGA FGB FGG FHL1 FKBP15 FKBP1A FKBP4 FKBP5 FLNA FLNB FLNC FNTA FOLR2 FSCN1 FTH1 FTL G6PD GAA GALC GALM GAMT GAN GANAB GAR1 GART GBE1 GCA GCLC GCLM GCN1 GDAP2 GDPGP1 GEMIN5 GFPT1 GFUS GGH GGT5 GJA1 GLIPR2 GM2A GMPR2 GNA12 GNA13 GNG10 GNG12 GOLPH3 GPI GPNMB GPR137B GPR143 GPR37L1 GRN GRPEL1 GSDMD GSDME GSN GSPT1 GSTM2 GSTM3 GSTM5 GSTT1 GUCY1A1 GYG2 GYS1 GZMA H1-0 H6PD HADHA HADHB HARS2 HCK HCLS1 HDHD3 HEBP1 HECTD1 HEPACAM HERC4 HGS HHATL HIKESHI HLA-C HLA-DPA1 HLA-DRA HLA-DRB5 HLA-E HLCS HMOX1 HNRNPC HNRNPF HNRNPL HNRNPR HP1BP3 HPCAL4 HPS5 HS1BP3 HSD17B10 HSD17B11 HSD17B12 HSDL2 HSP90B1 HSPB1 HSPB6 HSPB8 HSPG2 HUWE1 IARS2 ICAM1 IDE IDH1 IDH2 IFIT1 IFIT2 IFIT3 IFT25 IGSF1 IL4I1 ILF2 IMPACT IMPDH2 INPP1 INPP5D INPPL1 IPO5 IQGAP2 IRAG1 IRF9 ISG15 ITGA2 ITGA6 ITGA7 ITGAM ITGAX ITGB1 ITGB2 ITGB4 ITPR2 ITPRID2 JAK1 KANK1 KANK2 KARS1 KCNN3 KDSR KIF1C KIF5B KIFBP KLC4 LAMA2 LAMB2 LAMC1 LAMP1 LAMP2 LAMTOR1 LAMTOR2 LAMTOR3 LAP3 LARS1 LCMT1 LDHD LGALS3 LGMN LHPP LILRB1 LIN7C LIPA LLGL1 LMAN1 LMAN2L LPCAT2 LPP LRIG1 LRRC47 LYN LYPLAL1 LZTFL1 MACF1 MACROD1 MAGT1 MAOB MAP3K20 MAP3K6 MAPK14 MAPKAPK2 MARS1 MAT2A MATR3 MCCC1 MCCC2 MCFD2 MESD MFAP2 MFAP4 MFSD8 MGMT MGST1 MICAL1 MIEN1 MIF MINDY1 MLC1 MMUT MOB2 MOXD1 MPDZ MRI1 MSN MSRA MTARC2 MTHFD1 MTURN MVD MVP MX1 MYD88 MYEF2 MYH14 MYH9 MYLK MYO1C MYO1E MYO1F MYO6 MYOF NAA15 NAA50 NAA80 NADSYN1 NAE1 NAGK NAMPT NAP1L1 NCDN NCKAP1L NDE1 NECAB1 NECTIN2 NEDD4 NEK6 NEK7 NEK9 NEMF NENF NHERF1 NHLRC2 NIBAN1 NIBAN2 NID1 NINJ1 NIT1 NIT2 NMD3 NOTCH2 NPC1 NPM1 NPY NRBP1 NSFL1C NUDT11 NUDT2 NUDT9 NUP35 NUP62 OAT ODR4 OGA OLA1 OPALIN OPLAH OS9 OSBPL11 OSBPL2 OSCP1 OTUB1 OTUD7B OTULIN P2RY12 P4HA1 PA2G4 PADI2 PAFAH1B1 PAFAH1B2 PAFAH1B3 PAK2 PALD1 PARP4 PARP9 PARVA PARVG PBXIP1 PC PCDHGC3 PCK2 PCYT2 PDE12 PDIA3 PDIA4 PDLIM4 PDLIM5 PDPR PDZD11 PEA15 PECAM1 PEF1 PEX19 PFDN2 PFKFB2 PFN1 PFN2 PGAM1 PGGT1B PGLS PGLYRP1 PGM3 PHGDH PHKB PHKG1 PHPT1 PHYHD1 PHYHIPL PHYKPL PI16 PIP4K2A PKM PKN1 PKN2 PLBD2 PLCD1 PLCD3 PLD2 PLEC PLEKHO2 PLGRKT PLIN3 PLIN4 PLPBP PLSCR3 PLSCR4 PLXDC2 PLXNB1 PLXNB2 PLXNB3 PMVK PNMA1 PNP PNPT1 POFUT1 POFUT2 POLR2I PON2 PPIA PPID PPIF PPIH PPIL3 PPM1K PPME1 PPP2R1B PPT1 PRCP PRDX1 PRDX5 PRDX6 PREPL PRKAR1A PRKCA PRODH PSAP PSAT1 PSD2 PSMB1 PSMB4 PSMD10 PSMD14 PSMD5 PSMD9 PSME1 PSME2 PTBP1 PTGDS PTGR1 PTGR2 PTGS1 PTPA PTPMT1 PTPRC PTRHD1 PUF60 PXN PYCR3 PYGL QARS1 QDPR QKI QTRT1 RAB13 RAB27A RAB29 RAB31 RAB32 RABEP1 RABGEF1 RABGGTA RABGGTB RAD23A RAD23B RAN RANBP1 RARRES2 RARS1 RASA4 RASL12 RASSF2 RBBP4 RBBP7 RBM8A RBP1 RCAN1 RCN1 RDX REEP6 RELA RETSAT RGR RHOBTB3 RHOG RIGI RILPL1 RIPK1 RNF114 RNF213 RNH1 RNPEP RO60 ROCK1 RPA1 RPA3 RPS27A RPS6KA1 RRAGC RRAGD RSU1 RUFY1 S100A1 S100A10 S100A11 S100A13 S100A6 S100A9 S100B SAE1 SARDH SASH3 SBF2 SCAMP2 SCARB2 SCIN SCP2 SCRIB SCRN1 SDF2L1 SDS SEC14L2 SEC61A1 SELENBP1 SERPING1 SERPINH1 SETD7 SF3A2 SF3B1 SF3B2 SF3B3 SF3B4 SF3B6 SFXN5 SGPL1 SH3BGRL SH3PXD2B SHARPIN SHMT1 SHTN1 SIRT3 SIRT5 SLC11A2 SLC14A1 SLC16A2 SLC18B1 SLC25A1 SLC25A18 SLC25A20 SLC27A1 SLC35F6 SLC4A1 SLC6A9 SLC9A9 SMS SND1 SNRNP40 SNTA1 SNTB1 SNU13 SNX12 SNX18 SNX2 SNX5 SNX6 SORBS3 SORD SPARC SPG11 SPG21 SPTA1 SPTAN1 SPTLC1 SQOR SRI SRR SSB SSH3 STAM2 STAT2 STAT3 STAT5B STEAP3 STK11IP STOM STON2 STT3A STXBP3 SUCLG2 SUGCT SUGT1 SULT1A1 SUN2 SWAP70 SYK SYNGR2 SYNM SYTL4 TAP1 TAP2 TAPBP TARS3 TAX1BP3 TBC1D15 TBC1D9B TBCB TBCD TBCE TBL2 TBXAS1 TERF2IP TEX264 TGM2 THNSL2 TJP1 TJP2 TKT TLCD4 TLN1 TLR3 TMEM14C TMEM192 TMEM245 TMEM43 TMT1A TMT1B TNC TNPO1 TNS3 TNXB TOLLIP TOM1 TPMT TPP1 TPPP3 TRADD TRIM25 TRIM47 TRIP6 TSC22D4 TSN TSPO TSSC4 TST TTC21B TTLL12 TWF1 TXNDC12 TXNDC5 TXNDC9 TXNIP TXNRD1 UBA1 UBA6 UBA7 UBAC1 UBE2L6 UBE2R2 UBE4A UBFD1 UBL5 UBR1 UBXN1 UCHL1 UCHL3 UEVLD UFC1 UFSP2 UNC45A UNC93B1 URM1 USP14 USP24 USP25 USP47 UTRN VAMP3 VAMP5 VARS1 VASN VAT1 VCAN VCL VIM VPS26A VPS26C VPS29 VPS35L VTA1 WASF2 WASHC3 WASHC4 WASHC5 WDFY1 WDFY2 WDR1 WDR54 WDR81 WFS1 WWC1 WWOX XPO1 XPO7 XPOT YES1 YWHAQ ZC3HAV1 ZFYVE26
Column: mmc6.xlsx-Upregulated-Gene_Name
Caption: Supplementary Table S6

Genes (505): ABCA5 ABCC8 ABCD2 ACAP3 ACOT8 ADAM22 ADAM23 ADCK5 ADCY1 ADCY9 ADGRA1 ADGRG1 ADGRL1 ADGRL2 ADGRL3 AGFG1 AK5 AKAP10 AKAP5 AMFR ANK3 ANKRD27 ANKRD34A ANKS1B ANO3 APBA2 APBB1 APOA2 ARHGAP39 ARHGAP44 ARHGEF11 ARHGEF2 ARHGEF9 ARL6 ARMC6 ASNS ASPHD2 ASPNAT ATP1A1 ATP1A3 ATP1B1 ATP2A2 ATP2B1 ATP2B2 ATP2B3 ATP6V0A1 ATP6V0D1 ATP8A2 AXIN1 BEGAIN BLTP2 BLTP3A BRSK1 BRSK2 BSCL2 BSG C12orf57 C1QTNF4 C2CD4C CACNA1A CACNA1E CACNA2D1 CACNG2 CACNG8 CADM2 CADM3 CAMK1D CAMK1G CAMK2A CAMK2B CAMK2G CAMK4 CAMKK1 CAMKK2 CAMKV CAPRIN1 CASKIN1 CCDC136 CCDC92 CD47 CD99L2 CDC42BPB CDH10 CDH11 CDK14 CDK16 CDK18 CDK5 CDK5R2 CELF3 CELF4 CEND1 CEP170B CHN2 CHRM1 CHRM3 CIT CMTR1 CNNM1 CNTN2 CNTN3 CNTN6 COBL COQ10B COX7A1 CPLX1 CPT1C CSMD1 CSNK1E CSNK1G2 CTNND1 CYP46A1 DAB2IP DAPK3 DCLK1 DDX1 DDX46 DDX49 DDX5 DGKA DGKI DGKQ DIP2A DIRAS1 DLG1 DLG4 DLGAP2 DLGAP3 DMXL1 DMXL2 DNAJC16 DNM1 DOC2A DOCK3 DOCK5 DOCK9 EDC3 EFR3B EIF4G2 ELAVL2 ELAVL4 ELFN2 ELMO1 ELMOD1 ENC1 EPHB2 EPHB6 EXTL2 FAM131B FAM171A2 FAM184B FARS2 FBXO41 FHL2 FHOD3 FLRT2 FOXG1 FOXRED1 FUNDC1 G3BP2 GABBR1 GABBR2 GABRA1 GABRB2 GABRD GABRG2 GALNT17 GBA1 GDE1 GDPD5 GET4 GFOD1 GGT7 GNAI1 GOLGA7B GPR158 GPSM1 GPX1 GRIA1 GRIA2 GRIA3 GRIA4 GRIN1 GRIN2A GRIN2B GRM2 GRM3 GRM5 GTF2I HCCS HCN1 HECW1 HECW2 HNRNPH1 HNRNPH2 HNRNPLL HSBP1 HSPA12A HTR2A HYCC2 IGLON5 IGSF8 IL1RAPL1 INA INPP5A INPP5J IQSEC2 IQSEC3 ITGB6 ITPKA ITPR1 ITSN2 JAKMIP3 KCNA2 KCNA3 KCNAB1 KCNC1 KCNC2 KCNC3 KCND2 KCND3 KCNJ3 KCNJ9 KCNMA1 KCNQ2 KCNQ5 KIAA1549 KIF21A KLHDC9 KRT8 KSR2 L1CAM LARP6 LGI1 LIMK1 LINGO1 LINGO2 LMTK2 LMTK3 LONRF2 LPCAT4 LPGAT1 LPIN2 LRFN5 LRRC49 LRRC73 LRRC8B LRRC8C LRRTM3 LRRTM4 LUZP1 LZTS1 MAP2K7 MAP3K12 MAP4K3 MAPK8 MAPK8IP2 MARK1 MARK2 MARK4 MAST1 MAST3 MFSD6 MGST3 MICOS13 MLF2 MORN4 MPP2 MRPL17 MRPL39 MRPL43 MRPL44 MRPL58 MRPS23 MRPS27 MRPS34 MT-ND5 MTHFD1L MYO1B MYRIP NCEH1 NCKIPSD NDUFA10 NDUFA11 NDUFA2 NDUFAF4 NDUFB3 NDUFB4 NDUFB5 NDUFB6 NDUFB7 NDUFS3 NDUFS7 NDUFV2 NECTIN1 NEFH NEFL NEFM NEGR1 NEURL1 NF1 NGEF NPTN NPTX2 NRXN3 NSF NSMF NTNG1 NTNG2 NUAK1 NWD2 NYAP1 OGT OSBPL10 PAK5 PANX1 PARS2 PCDH1 PCDH9 PCLO PCSK1 PEX11B PEX14 PEX5L PGBD5 PHACTR1 PI4KA PICK1 PIK3C2B PIP5K1C PITPNM1 PITPNM2 PITPNM3 PLEKHA1 PLPP6 PLXNA2 PMM1 PPEF1 PPFIA3 PPFIA4 PPP1R16B PPP2R2C PRKCB PRKCG PRMT8 PRRT3 PTEN PTGFRN PTN PTPRS PTPRT PTPRZ1 PTRH1 R3HDM2 RAB11FIP2 RAB11FIP5 RAB15 RAB40C RALGAPA1 RALGAPB RASAL2 RASGRF1 RASGRF2 RASGRP2 RBFOX3 RBM22 RDH13 RFTN1 RIMBP2 RNF40 ROGDI RPH3A RPL21 RPUSD3 RTCA RTRAF RYR2 SACS SBF1 SCAMP1 SCN1A SCN1B SCN8A SEZ6L2 SH2D5 SH3PXD2A SHANK2 SHANK3 SHC3 SHISA4 SLC12A2 SLC12A5 SLC13A5 SLC16A7 SLC17A6 SLC17A7 SLC24A2 SLC25A12 SLC25A46 SLC25A6 SLC2A3 SLC30A3 SLC33A2 SLC39A10 SLC4A10 SLC6A17 SLC6A7 SLC7A8 SLC8A1 SLC8A2 SLC9A6 SMAP2 SMG5 SMIM13 SMPD3 SNAP25 SNAP47 SNPH SPCS3 SPTBN4 SRCIN1 SRGAP3 SSX2IP ST8SIA3 STEAP2 STK39 STX1A STX1B STX5 STXBP1 STXBP5 STXBP5L SV2A SV2B SVOP SYN3 SYNGAP1 SYNGR1 SYNJ2 SYP SYT12 SYT13 SYT17 SYT2 SYT3 SYTL2 TAB3 TANC2 TAOK1 TAOK2 TCP11L1 TECPR1 TENM2 TENM4 TESPA1 THY1 TLE5 TMEM130 TMEM163 TMEM178B TMEM59L TMEM63A TMEM94 TMX3 TNK2 TOR1AIP2 TPBG TPD52 TPD52L2 TPGS1 TRIM3 TRIM32 TRIM33 TRIM46 TRIM9 TRIO TRIQK TSLIG3A TTBK1 TTBK2 TTC7B TTC9B TUBB TUBGCP2 TUBGCP3 UBASH3B UBE3B UBXN6 ULK1 UNC13A UNC13C UNC5A UNC79 UQCRB UQCRFS1 USP11 VAMP1 VCPIP1 VKORC1L1 VPS9D1 VWA7 WDR25 WDR7 YARS2 ZNF365
Column: mmc9.xlsx-downregulated-Gene_Name
Caption: Supplementary Table S9

Genes (834): AAMP AARS1 ABAT ABHD14B ABRAXAS2 ACAA2 ACAT2 ACBD7 ACO1 ACOX1 ACOX2 ACP1 ACSBG1 ACSF2 ACSL6 ACSS1 ACSS2 ACSS3 ACTR1A ACYP1 ACYP2 ADD3 ADH5 ADISSP ADSL ADSS2 AGRN AHCYL1 AHCYL2 AHNAK AHSA1 AIDA AK1 AK2 AK3 AK4 AKR1A1 AKR1B1 AKR1C3 AKR7A2 AKR7A3 ALDH16A1 ALDH1L2 ALDH3A2 ALDH4A1 ALDH6A1 ALDH9A1 ALOX5AP ALYREF AMPD3 AMT AMZ2 ANKFY1 ANO6 ANXA1 ANXA11 ANXA2 ANXA5 ANXA6 ANXA7 AP1G1 AP1M1 AP1S2 AP5B1 APBB1IP APEX1 APPL1 APPL2 AQP4 ARAP1 ARGLU1 ARHGAP1 ARHGAP5 ARHGDIA ARHGDIB ARHGEF40 ARL3 ARPC1B ARPC3 ARPC5 ARPP19 ARSB ARSK AS3MT ASAH1 ASCC2 ASS1 ATE1 ATG3 ATG4B ATG7 ATIC ATP6V1C1 ATP6V1E1 ATP6V1G1 B2M BAD BBOX1 BCKDHA BLOC1S1 BLOC1S2 BLVRA BLVRB BORCS5 BORCS6 BORCS7 BORCS8 BPGM BROX BST2 BUB3 BZW1 C11orf68 C19orf53 C1QA C1QB C1QC C1orf198 C3 C5 C8orf82 CA11 CA2 CA8 CACHD1 CACYBP CALD1 CALR CAND1 CAP1 CAPG CAPN1 CAPN2 CARS1 CARS2 CASP1 CASP3 CAVIN1 CAVIN2 CBR1 CBR3 CCDC134 CCDC43 CCDC91 CCS CD14 CD163 CD44 CDC37 CDC42EP4 CDK5RAP3 CDKN2C CFD CFH CFL2 CHID1 CHMP1B CHTOP CKB CLIC1 CLIC4 CLIP1 CLNS1A CLYBL CMBL CMPK1 CMPK2 CNBP CNDP2 CNN1 CNN3 CNPY3 COL12A1 COL14A1 COL18A1 COL1A2 COL6A1 COLGALT1 COMMD4 COMT COPS2 COPS3 COPS4 COPS5 COPS6 COPS7A COPS7B CORO1A CORO1B CORO1C COTL1 CPLX3 CPNE3 CPNE6 CPNE8 CRABP1 CRIP1 CRYL1 CRYM CSE1L CSRP1 CSRP2 CSTB CTBP1 CTNNA1 CTPS2 CTSB CTSD CTSF CTSG CUL3 CUL4A CXCL12 CXorf38 CYBC1 CYBRD1 CYP4F11 CZIB DAO DARS1 DCTN1 DCUN1D1 DDAH1 DDAH2 DDI2 DDT DDX39B DERA DERPC DGLUCY DHX15 DIS3L2 DNAJC8 DPYSL3 DSTN DTNA DTYMK DUSP3 DYNC1I2 DYNLT1 ECH1 ECHDC1 EDF1 EEF1G EEF2 EFEMP1 EFHD2 EIF1 EIF1AX EIF2S1 EIF2S3 EIF3A EIF3E EIF3G EIF3H EIF3I EIF3K EIF3L EIF3M EIF4A1 EIF4A3 EIF4H EIF5 EIF5B ELANE ELOB ELOC EMG1 EMILIN1 EML3 ENO1 ENOPH1 ENSA ENTPD2 ENY2 EPB41L2 EPHX1 EPS15 EPS8 ERH ERLIN2 ETF1 F13A1 FABP3 FABP7 FAF1 FAM107A FAM114A2 FASN FBXL8 FBXO2 FBXO30 FBXO6 FCGBP FCGR1A FCGRT FCSK FERMT3 FGA FGG FHL1 FKBP1A FKBP2 FKBP3 FKBP4 FKBP5 FLNA FLNB FLNC FNTA FOLR2 FRMD8 FSCN1 FUBP1 G6PD GABARAPL1 GAMT GAN GAR1 GART GATM GBE1 GCA GCLC GDI1 GFUS GGT5 GJA1 GLRX5 GMPPA GMPR GMPR2 GMPS GNA13 GNG12 GNL1 GORASP2 GPALPP1 GPI GPR37L1 GPS1 GPX4 GRN GRPEL1 GSDME GSN GSPT1 GSTM2 GSTM3 GSTM5 GSTO1 GTF2F1 GTF2F2 GUCY1A1 GYG2 GYS1 H1-0 HADH HBD HCFC1 HCLS1 HDGF HDHD2 HEATR6 HEBP1 HEPACAM HGS HIBCH HLA-E HLCS HMGCL HNRNPAB HNRNPD HNRNPL HP1BP3 HPS5 HS1BP3 HSD17B10 HSDL2 HSP90AA1 HSPA4L HSPB1 HSPB6 HSPB8 HSPG2 IARS2 ICAM1 IDE IDH1 IDH2 IDUA IFIT2 IFT25 IL4I1 IMPACT INPP1 IPO5 IPO7 IPO9 IQGAP2 IRAG1 ISCA2 ITGB2 ITGB4 ITIH5 ITPR2 ITPRID2 JCHAIN KANK1 KARS1 KHSRP KIAA0513 KIAA1191 KIF5B KLC4 KLKB1 KPNA3 KPNA4 KPNB1 KXD1 LAMB2 LBR LCMT1 LCN2 LGALS3 LGMN LHPP LIPA LLGL1 LPP LSM1 LSM4 LSM8 LYPLAL1 LYZ LZIC LZTFL1 MACF1 MANF MAOB MAP3K20 MAPK3 MAPKAPK2 MAPRE1 MCCC1 MCCC2 MCTS1 MECP2 MEGF10 MESD METTL26 MFAP2 MIEN1 MIF MINDY2 MIX23 MMUT MNDA MPI MRC1 MRI1 MSN MSRA MTHFD1 MTMR12 MTURN MVD MVP MYD88 MYH11 MYO1E MYO1F MYOF NAA15 NADK2 NAE1 NAGK NANS NAP1L1 NAP1L4 NAXD NCDN NCK1 NCKAP1L NECAB1 NEDD4 NHERF1 NHLRC2 NIBAN1 NIBAN2 NID1 NIPSNAP2 NIT1 NMD3 NMT1 NPLOC4 NPPC NRGN NSFL1C NT5DC3 NUDC NUDCD3 NUDT16 NUDT2 NUDT3 NUDT9 OBSCN OLA1 OPLAH OSBPL1A OSBPL2 OSCP1 OSTF1 OTUB1 OTULIN PA2G4 PADI2 PAFAH1B1 PAFAH1B2 PAFAH1B3 PAIP1 PAK2 PARD3 PARP4 PARVA PBXIP1 PC PCYT2 PDLIM3 PDLIM4 PDLIM5 PDPR PDXK PEA15 PEBP1 PFDN1 PFN1 PFN2 PGAM1 PGGT1B PGLS PHGDH PHKB PHPT1 PHYH PHYHD1 PHYHIPL PI16 PIN4 PIPOX PITPNC1 PKM PKP2 PLAA PLCD1 PLD3 PLEKHO2 PLIN3 PLPBP PMM2 PNP POFUT1 POLR2I PON2 PPBP PPIA PPIB PPID PPIF PPIH PPM1A PPME1 PPP2R1A PPP2R1B PPP2R2B PPP5C PPT1 PRCP PRDX1 PRDX2 PRDX5 PRDX6 PREP PRPS2 PRPSAP1 PRTN3 PRXL2B PSAP PSAT1 PSIP1 PSMA1 PSMA3 PSMB1 PSMB4 PSMB5 PSMD10 PSMD4 PSMD5 PSME1 PSME2 PSMF1 PTGES3 PTGR1 PTGR2 PTPA PTPRC PTRHD1 PYGL PYGM QARS1 QKI QSOX1 QTRT1 RAB13 RAB8A RAB8B RABEP1 RABGGTA RABGGTB RAD23A RAN RANBP1 RAP1GDS1 RARRES2 RBBP7 RBMX RBX1 RCAN1 RCN1 RDX REEP6 RELA RIDA RLBP1 RMDN1 RNF114 RNH1 RO60 RPS27A RRAGC RRM2B S100A1 S100A10 S100A13 S100A16 S100A6 S100A9 S100B SAMD12 SARDH SARNP SARS1 SASH3 SBDS SCAMP2 SCIN SCP2 SCRN1 SDS SDSL SEC14L2 SELENBP1 SELENOW SEPTIN10 SEPTIN2 SERPINB6 SERPINF1 SERPING1 SERPINH1 SETD7 SF3B1 SF3B2 SF3B3 SF3B4 SF3B5 SFXN5 SGTA SH3BGRL3 SHFL SHMT1 SHPK SIRT5 SLC14A1 SLTM SMS SNAPIN SNRPC SNRPD1 SNRPE SNTA1 SNTB1 SNU13 SNX12 SNX2 SNX6 SORBS3 SORD SPARC SPG21 SPOCK1 SPON1 SPTAN1 SQOR SRI SRP14 SRPX SRR STAM2 STEAP3 STIP1 STON2 SUCLG2 SUGT1 SULT4A1 SWAP70 SYAP1 SYK SYNM SYTL4 TAGLN TAP1 TAP2 TARS3 TATDN3 TBCB TBCD TBCE TCEAL6 TCN2 TERF2IP TGFBI THNSL2 THYN1 TIA1 TIGAR TIMP2 TJP2 TKT TLCD4 TLN1 TMA7 TMT1A TNC TNPO1 TNS3 TNXB TOLLIP TOM1 TOM1L2 TP53BP2 TPM1 TPM3 TPP1 TPPP3 TRADD TRIP6 TSC22D4 TSN TSPO TST TWF1 TWF2 TXN2 TXNDC17 TXNIP TXNL1 TXNRD1 UBA1 UBA3 UBA6 UBE2F UBE2I UBE2L3 UBE2L6 UBE2M UBE2N UBE2R2 UBE4A UBE4B UBFD1 UBR1 UBXN1 UCHL1 UCHL3 UEVLD UFC1 UNC45A URM1 USO1 USP14 USP24 USP39 USP47 UTRN VARS1 VASP VAT1 VAT1L VCL VIM VPS26A VPS26B VPS29 VPS35 VTA1 VWA5A WAC WARS1 WASF2 WASHC3 WASHC4 WDFY1 WDR1 WDR45B WDR81 WDSUB1 WFS1 WIPF1 XPNPEP3 XPO1 XPO7 XPOT YARS1 YWHAB YWHAE YWHAG YWHAH YWHAQ YWHAZ ZC2HC1A ZC3HAV1 ZNF207 ZNF22 ZPR1
Column: mmc9.xlsx-upregulated-Gene_Name
Caption: Supplementary Table S9

Paper: PMC10227369
